Paper: PMC12448192
Source: Rummagene, which extracts columns of genes from supplementary tables. Genes are given as human symbols even where the study used another organism, and not in the table's order.

Column: v2.xml-Table_2-Gene_name
Genes (7): RMI1, HMCES, FANCI, RAD51, NEIL3, FANCD2, BRCA2

Column: v2.xml-Table_3-Gene_symbol
Genes (40): FRZB, RAD51, BRCA2, NEFM, CENPM, FGF8, RIPPLY1, DLL1, MEOX1, WNT5A, RSPO3, MYOCD, POLA2, RRM2, NEIL3, DKK1, POLQ, TBX3, OLIG3, PDGFRA, FEN1, CDK2, DCLRE1B, TBXT, CENPI, TBX6, CCNB1, HES1, RMI1, HMCES, RUNX1, FANCI, TXNIP, EYA1, RIPPLY2, PCDH8, PCDH19, CCNE1, VEGFA, FANCD2
